Paper: PMC10682832
Gene lists read by software from the paper's tables and supplementary files (Rummagene). Names were converted to human gene symbols, whatever the organism studied; row order is not kept.

Column: mmc1.docx-8-Gene
Caption: Multimedia component 1
Genes (21): FN1, APAF1, CDH1, BCL2, SFTPD, ACTA2, BAX, CCL2, SNAI1, LCN2, MMP7, IL1A, IL6, TGFB1, CCL18, COL1A1, SNAI2, IL1B, CD86, EPCAM, MRC1
